Gene lists read by software from the paper's tables and supplementary files (Rummagene). Names were converted to human gene symbols, whatever the organism studied; row order is not kept.

Genes (27): AFF3 C1QTNF6 CCR5 CD226 CENPW CTSH CYP27B1 DLK1 DQX1 FUT2 GPR183 IKZF1 IL10 IL18RAP IL2RA IL7R NAA25 NRP1 ORMDL3 PGM1 PTPN2 PTPN22 RGS1 RNLS SLC11A1 TAGAP TYK2
Column: v1.xml-Table_I-Gene

Genes (13): C1QTNF6 CD226 CTLA4 CTSH IFIH1 IL7R PGM1 PTPN22 SH2B3 SIRPG TNP2 TSFM TYK2
Column: v1.xml-Table_II-Gene

Genes (21): ADCY3 CD226 CENPW CLEC2D CTSH EEF1AKMT3 IFNGR1 IKZF1 IL18R1 INO80B LYRM2 MTMR3 ORMDL3 RASGRP1 RMI2 RNLS SKAP2 SLC11A1 SMARCE1 SUOX UBASH3A
Column: v1.xml-Table_III-Gene

Genes (24): AHCTF1 CAT CCL5 CD276 DERA EIF5A FAHD1 FHL3 GRAMD1B IP6K2 IRF8 MCM3AP MEIS2 P2RY11 PCK2 POLA2 SORL1 ST6GAL1 TEX9 TMUB2 TUBB6 USP14 ZMYM5 ZNF280D
Column: v1.xml-Table_IV-Gene

Paper: PMC4799766
